Paper: PMC6955579
Gene lists read by software from the paper's tables and supplementary files (Rummagene). Names were converted to human gene symbols, whatever the organism studied; row order is not kept.

Column: lctt-11-1.nxml--Gene
Caption: to be capable of identifying squamous cell lung carcinoma three years before clinical diagnosis.89 **Table 4**  Epigenetic Biomarkers In Lung Cancer Using Minimally Invasive BiospecimensCDKN2ARARB2RASSF1ASOX17TMEFF2MGMT
Genes (5): CDKN2A MGMT RASSF1 SOX17 TMEFF2
